Paper: PMC3171509
Gene lists read by software from the paper's tables and supplementary files (Rummagene). Names were converted to human gene symbols, whatever the organism studied; row order is not kept.

Column: v1.xml-TABLE_I-Gene
Genes (6): MARCKS, PRRT2, TIAM1, CRH, TSC2, TSC1
